Paper: PMC8996177
Source: Rummagene, which extracts columns of genes from supplementary tables. Genes are given as human symbols even where the study used another organism, and not in the table's order.

Column: Table_1.docx-0-Target_Gene
Caption: TaqMan gene expression Master Mix (Applied Biosystem) was used to determine the cytokine ( **Table S1**)  Click here for additional data file
Genes (7): AHR, CCR8, CXCR3, GAPDH, IL15, IL33, TGFB1
